Paper: PMC7200154
Source: Rummagene, which extracts columns of genes from supplementary tables. Genes are given as human symbols even where the study used another organism, and not in the table's order.

Column: elife-53381-supp5.xlsx-Human_RT-qPCR_primers-Target_Gene
Caption: lysate for RNA-seq and western blot analysis, respectively. sgRNA sequences can be found in **Supplementary file 5**  RT-qPCR primer sequences and sgRNA sequences used in this study.Tab-1 (Mouse RT-qPCR primers): List of mouse RT-qPCR primer sequences used in this study. Tab-2 (Human RT-qPCR primers): List of human RT-qPCR primer sequences used in this study. Tab-3 (sgRNAs): List of sgRNA sequences used in this study
Genes (10): ACTA2, CCN2, CXCL1, GAPDH, IL1A, IL1B, IL6, LIF, S100A2, TP63

Column: elife-53381-supp3.xlsx-Human_cancer_cells_sig_UP-GeneID
Caption: lineage p63 target genes (e.g. S100A2, KRT5) (Figure 3D, Figure 3—figure supplement 1L and **Supplementary file 3**)  Genes significantly upregulated in the human and mouse compartments of SUIT2-p63 versus SUIT2-empty tumors and ranked gene lists used for GSEA.Tab-1 (Human cancer cells sig UP): List of 633 human genes significantly upregulated in the human cancer cell compartment of SUIT2-p63 xenografts versus SUIT2-empty xenografts. Tab-2 (Mouse stromal cells sig UP): List of 500 mouse genes significantly upregulated in the mouse stromal cell compartment of SUIT2-p63 xenografts versus SUIT2-empty xenografts. Tab-3 (Human ranked TP63 vs empty): Human genes ranked by their mean log2 fold change in the human cancer cell compartment of SUIT2-p63 xenografts versus SUIT2-empty xenografts. Tab-4 (Mouse ranked TP63 vs empty): Mouse genes ranked by their mean log2 fold change in the stromal cell compartment of SUIT2-p63 xenografts versus SUIT2-empty xenografts
Genes (622): A2ML1, A4GALT, ABAT, ABCA12, ABCG1, ACE2, ACER2, ADAMTSL4, ADGRF1, ADGRF4, ADRB2, AGT, AJUBA, AK8, AKR1B10, AKR1C1, AKR1C2, AKR1C3, ALDH3A1, ALDH3B2, ALKAL1, ALOX15B, ALPK3, AMOTL1, ANK3, ANKRD65, ANKUB1, ANXA10, ANXA8, ANXA8L1, APCDD1L, APOBEC3A, APOBEC3C, APOBEC3G, AQP3, AREG, ARHGAP23, ARHGAP30, ARHGAP40, ARHGEF37, ARHGEF4, ARL4D, ARRDC2, ARTN, ASPG, ASPRV1, ASS1, ATG9B, ATP10D, ATP1A3, B3GNT7, B3GNT8, BAG3, BARX2, BATF2, BCAS4, BCAT1, BDKRB1, BDKRB2, BLCAP, BTG2, C14orf132, C15orf62, C1orf116, C1orf74, C22orf23, C3, C6orf132, CA12, CA2, CACNB4, CALD1, CALML3, CAPS, CASP1, CBX6, CCDC69, CCR6, CD200, CD82, CDC42EP1, CDH1, CDH3, CDKL5, CEBPA, CELSR1, CELSR2, CFAP20DC, CFH, CHAC1, CHST2, CISH, CLCF1, CLDN1, CLDN16, CLDN23, CLDN4, CLEC4E, CLTRN, CMPK2, COL12A1, COL27A1, COL4A1, COL4A5, COL4A6, COL7A1, CORO2A, COXFA4L3, CRABP2, CRCT1, CRLF2, CRNN, CRP, CSTA, CSTB, CTSE, CTSH, CTSS, CTSV, CXCL14, CXCL8, CYP4F11, CYP4F3, CYS1, DAB2IP, DAPL1, DCUN1D3, DENND2C, DHRS13, DHRS3, DHRS9, DLL4, DMBT1, DNAH3, DNAJB13, DQX1, DSE, DSG3, DSP, DUOX1, DUSP7, DYSF, ECM1, EDARADD, EFEMP1, EFNA1, EFNB1, EMX1, EN1, EPAS1, EPHB3, EPN3, EPS8L1, ETS2, EXOC6B, F2RL1, FAM25A, FAM3D, FAM53B, FAT2, FBLN1, FBXL18, FBXO39, FEZ1, FGD2, FGFBP1, FGFR3, FHL1, FLOT2, FOSL2, FOXC1, FRMD6, FSCN1, FST, FUT3, FUT4, FUT6, FXYD3, GAL3ST4, GAS6, GBP4, GCNT3, GDF15, GGT6, GIMAP8, GINS3, GJA1, GJB4, GJB5, GJB6, GLI3, GLUL, GM2A, GNA15, GNE, GPC1, GPR153, GPR157, GPR15LG, GPR161, GPR176, GPR87, GPX2, GRHL1, GRHL3, GRM5, GSDMC, GSDME, GUCA2B, GUCY1A1, GUCY1B1, HAP1, HAS3, HBEGF, HCAR1, HCAR2, HCAR3, HECW2, HEG1, HELZ2, HERC6, HES2, HGD, HLA-B, HLA-DQB1, HOMER2, HOMEZ, HOPX, HR, HS6ST1, HSPB1, HTR7, HUNK, IER5, IFI16, IFI44L, IFI6, IFIT1, IFIT3, IHH, IL13RA2, IL16, IL1A, IL1B, IL1RAP, IL1RN, IL20RB, IL33, IL36B, IL36G, IL36RN, INKA1, INPP5D, INSC, INTS3, IRAK3, IRF5, IRF6, ITGA1, ITM2B, ITPKC, JAG2, JUP, KCNE3, KCNH8, KCNK15, KCTD12, KCTD15, KLF7, KLHDC7B, KLK10, KLK11, KLK12, KLK13, KLK5, KLK6, KLK7, KLK8, KPNA7, KPRP, KREMEN1, KRT13, KRT14, KRT15, KRT16, KRT17, KRT23, KRT32, KRT4, KRT5, KRT6A, KRT6B, KRT6C, KRT78, KRT9, KRTDAP, LAD1, LAMP3, LAPTM5, LARGE2, LCE1E, LCE1F, LCE3D, LCE3E, LCP1, LEFTY1, LGALS7, LGALS7B, LGALS9, LHFPL6, LIPK, LMO2, LMTK2, LPAR1, LPAR3, LPAR6, LPCAT2, LRIG3, LRP1, LRP4, LRRC8A, LSP1, LSR, LURAP1L, LUZP2, LY6D, LYLDT1, LYNX1, LYPD3, LYPD5, MAB21L4, MACROD2, MAF, MAOA, MARK1, MATN2, MCC, MCTP2, MDGA1, MEF2A, MEIS3, METRNL, MFAP5, MFSD2A, MGARP, MICAL2, MICALL1, MIMS2, MMP1, MMP10, MMP14, MMP28, MMP9, MPP7, MREG, MT1F, MT1X, MTCL3, MTSS1, MUC16, MUC17, MUC2, MUC20, MX1, MXD1, MYCL, MYH11, MYO10, MYO1B, NCALD, NCF1, NDRG2, NDST1, NEB, NECTIN1, NECTIN2, NECTIN4, NEFL, NEURL1, NFASC, NIPAL4, NOS3, NOTCH3, NPBWR1, NSG1, NUAK2, NUDT11, NXN, NXPH4, OAS2, OAS3, OASL, OLFM4, OR4C6, OVOL1, P2RX6, P2RY1, PADI1, PALMD, PAOX, PC, PCDHGC3, PDGFRA, PELI1, PGBD5, PHLDA3, PHLDB2, PI3, PI4K2A, PIM1, PITX1, PKP1, PLA2G4A, PLA2G4E, PLA2G4F, PLAT, PLAUR, PLCG2, PLEKHG5, PLEKHH2, PLLP, PLXNA1, PLXNA2, PORCN, POU2AF3, PPARD, PPBP, PPFIBP2, PPL, PPP1R13L, PPP1R14C, PPP2R2B, PRDM1, PROM2, PRR5L, PRSS8, PSTPIP2, PTGES, PTGS2, PTH1R, PTHLH, PTPN13, PTPRU, PXDN, RAB11FIP1, RAB38, RAB3D, RAB7B, RAET1E, RAET1G, RAP2B, RCSD1, RDH12, RGS16, RGS4, RHCG, RHEX, RHOV, RIMBP3, RIMKLB, RLBP1, RNASE7, RNASET2, RND1, RND3, RNF144B, RNF152, RNF186, ROS1, RPTN, RRAD, RRBP1, RSAD2, RTP4, S100A14, S100A2, S100A8, S100A9, S100P, S1PR5, SAA1, SACK1A, SACK1F, SAMD9, SAMD9L, SBSN, SDC1, SDCBP2, SDCCAG8, SEMA3F, SEMA4A, SEMA5A, SERINC2, SERPINB2, SERPINE1, SERPINF1, SERPING1, SETBP1, SFN, SH3BP1, SH3PXD2A, SH3TC1, SHC4, SHF, SLC10A2, SLC15A3, SLC1A3, SLC26A9, SLC2A12, SLC2A9, SLC36A1, SLC37A2, SLC40A1, SLC44A5, SLC5A1, SLC6A14, SLC6A8, SLC7A5, SLC9A1, SLIT1, SLPI, SNAI2, SNCG, SNN, SNX18, SOD3, SOWAHB, SOX6, SOX7, SPATA18, SPINK1, SPOCK3, SPRR1A, SPRR1B, SPRR2A, SPRR2D, SPRR2E, SPRR3, SPRR4, SRC, SRGAP3, SRPX2, SRRM3, SSH1, ST6GALNAC2, STARD5, STEAP4, STING1, STOM, STON2, STXBP6, SULT1E1, SULT2B1, SYNPO, SYNPO2L, SYT14, TACR2, TACSTD2, TCN1, TENM2, TGM1, TGM3, THBS1, THEMIS2, THRB, TLE4, TLL1, TM4SF20, TMCC3, TMEM154, TMEM221, TMEM253, TMEM40, TMEM45A, TMEM86A, TMEM98, TMPRSS2, TMPRSS3, TMPRSS4, TNFAIP6, TNFRSF21, TNFSF10, TNFSF11, TNNT2, TNNT3, TOM1L2, TP53AIP1, TP53INP2, TP63, TRABD2B, TRAF3IP3, TRIM22, TRIM29, TRPV4, TTC39A, TTC9, TYMP, UBE2L6, UBR7, UCP2, UGT1A10, UGT1A6, UNC5B, UPK2, USP28, UST, VANGL2, VGLL1, VSNL1, VTCN1, VWF, WFDC2, WNT9A, XYLT1, ZFP92, ZNF185, ZNF219, ZNF362, ZNF365, ZNF385A, ZNF750, ZPLD1

Column: elife-53381-supp4.xlsx-cancer_cell_sort_sig_DOWN-gene_id
Caption: identified 459 genes that were significantly downregulated in the p63-knockout tumors (Figure 4G and **Supplementary file 4**)  Genes significantly downregulated in each sorted fraction of p63-negative versus p63-positive KLM1 tumors and gene lists used for GSEA.Tab-1 (cancer cell sort sig DOWN): List of 459 human genes significantly down regulated in the FACS-purified human cancer cell compartment of p63 knockout versus p63 positive KLM1 xenografts. Tab-2 (fibroblast sort sig DOWN): List of 396 mouse genes significantly down regulated in the FACS-purified mouse fibroblast compartment of p63 knockout versus p63 positive KLM1 xenografts. Tab-3 (immune sort sig DOWN): List of 463 mouse genes significantly down regulated in the FACS-purified mouse immune cell compartment of p63 knockout versus p63 positive KLM1 xenografts. Tab-4 (ranked cancer sgNEG vs sgTP63): Human genes ranked by their mean log2 fold change in the FACS-purified human cancer cell compartment of p63 knockout versus p63 positive KLM1 xenografts. Tab-5 (ranked CAFs sgNEG vs sgTP63): Mouse genes ranked by their mean log2 fold change in the FACS-purified mouse fibroblast compartment of p63 knockout versus p63 positive KLM1 xenografts
Genes (456): AASS, ABCA12, ABLIM1, ACKR3, ACSL4, ADAMTS1, ADGRF1, ADGRF5, ADH1C, ADRB2, AGR2, AJUBA, AKR1B10, AKR1C1, AKR1C2, ALCAM, ALDH1A1, ALDH1A3, ALDH2, ALDH3A1, ALDH7A1, ANKRD22, ANKRD35, ANKRD65, AQP3, AQP5, ARHGAP22, ARHGAP25, ARHGAP33, ARHGEF25, ARL4D, ARMCX6, ATP1B3, ATP8B1, AUTS2, B3GALT5, BAALC, BAZ1A, BBOX1, BCAM, BCL11A, BEX2, BEX3, BLCAP, BMP7, BMPR1B, BPIFB1, C1orf115, C2orf72, C9orf152, CA8, CA9, CALML3, CALML5, CBFA2T3, CCDC80, CCDC88B, CCDC88C, CD302, CDC42BPA, CEACAM5, CEACAM6, CEACAM7, CEBPA, CEL, CERS3, CFI, CHP2, CKAP4, CLCA2, CLDN1, CLDND1, CLEC2B, CLGN, CLU, CNKSR3, COBLL1, COL27A1, COL4A5, COL7A1, COL9A2, COPZ2, CPNE8, CREG1, CRIM1, CRISP3, CROT, CRPPA, CRYM, CSF1, CSTA, CX3CL1, CXCL1, CXCL17, CYB5A, CYFIP2, CYP2J2, CYP4X1, DAPL1, DEF6, DEGS2, DEPTOR, DGKH, DHCR24, DHRS3, DIPK2A, DSC3, DSG3, DST, DTNB, DUOX1, DUOXA1, DUSP9, EDARADD, EEF2K, EFNB1, EFS, EGFR, EHF, ELAPOR1, ELF5, ELOVL6, EMID1, EMP2, EPAS1, ERO1B, ERP29, ERVMER34-1, ETS2, EYA2, F5, FAM13A, FAM3D, FAT1, FAT2, FCGRT, FDFT1, FERMT1, FEZ1, FGF1, FGFBP1, FGFR2, FGFR3, FJX1, FKBP11, FKBP14, FLRT2, FMO3, FMOD, FRMD6, FRRS1, GABRP, GADD45B, GALNT7, GCNT3, GGT6, GJA1, GM2A, GNAI1, GOLIM4, GPC3, GPCPD1, GPNMB, GPR161, GPRC5B, GPX8, GRIK2, GSTA1, GSTA4, HADH, HCAR2, HCAR3, HES1, HES2, HMGN3, HOXD10, HOXD11, HOXD9, HPGD, HPSE, HS6ST1, HSD17B2, HSPA4L, HSPA5, HSPG2, HYOU1, IGFBP4, IGFBP7, IGSF11, IKBIP, IL1A, INTS6L, IRAG2, IRF6, JAG1, JAG2, JPH1, KANK1, KCNG1, KCNK2, KCTD15, KIT, KLF5, KLHL13, KLK11, KREMEN1, KRT13, KRT14, KRT17, KRT4, KRT5, KRT6A, KSR1, LARGE2, LDLRAP1, LEFTY1, LFNG, LGR4, LMO4, LPAR1, LPAR3, LRATD1, LRIG1, LRP1, LRP4, LTBP1, LURAP1L, MACIR, MAFB, MAGI3, MAGT1, MAMDC4, MANEA, MAOA, MAP6D1, MAPK10, MARK1, MAST4, MATN2, MCTP2, MERTK, METAP1, METAP1D, MGST2, MID1, MID2, MLLT3, MMP1, MMP10, MMP12, MMP14, MORC4, MPPED2, MSMB, MT1X, MTARC1, MTSS1, MTSS2, MTUS1, MYBPC1, MYCBP2, MYCL, MYO1B, NDRG2, NECTIN1, NEK6, NEURL3, NGFR, NIBAN1, NIPAL4, NOTCH1, NOTCH3, NT5DC2, NTF4, NUAK1, NUPR1, NXPH4, OLFML2A, OLR1, OSTC, OXGR1, PADI3, PALLD, PAPLN, PAX7, PCCA, PCOLCE2, PCP4L1, PCSK9, PDIA4, PDIA6, PGAP4, PHACTR2, PHLDB2, PIAS3, PIGR, PIK3C2G, PIK3R1, PILRB, PIR, PKIB, PKP1, PLA2G4A, PLA2G4B, PLA2G6, PLBD1, PLCG1, PLEKHH2, PLEKHH3, PLLP, PLS3, PLXNA1, PLXNA2, PNCK, POF1B, POU2AF2, POU2AF3, PPFIBP2, PRCP, PRDM11, PRKX, PRSS12, PRSS16, PSTPIP2, PTGS2, PTK7, PTN, PTPN13, PTPRZ1, PYCR2, QSOX1, RAB38, RAB40C, RAB7B, RAPGEFL1, RASSF9, RERG, RGS12, RGS16, RNASE4, RNF128, RNF144B, RNF43, ROBO1, S100A2, S1PR5, SAGE1, SALL2, SALL4, SAMD13, SCARA3, SCD5, SCGB1A1, SCGB2A1, SCNN1B, SCPEP1, SDC1, SEC24D, SELENBP1, SEMA3F, SEMA4A, SEMA4B, SERPINB13, SERPINF1, SESN3, SH3BGRL, SH3RF2, SIPA1L2, SIX2, SLC12A2, SLC15A2, SLC16A2, SLC1A3, SLC1A4, SLC2A9, SLC35D1, SLC39A2, SLC6A14, SLC6A2, SLC6A8, SLC7A11, SLC7A8, SLC9A2, SLCO4C1, SLITRK6, SLPI, SMARCA1, SNAI2, SNCAIP, SOD3, SORBS3, SOSTDC1, SOX2, SOX21, SOX7, SP4, SPDEF, SPINK5, SPOCK3, SSH1, ST6GALNAC1, ST6GALNAC2, STON2, SUSD4, SYK, SYNGR1, SYT8, TAGLN, TANC1, TBC1D8B, TCF7L1, TENT5C, TET2, TFF3, THBS2, TIMP3, TIPARP, TMEM168, TMEM47, TMEM52B, TMEM98, TMT1A, TNNI2, TNNT3, TP63, TPST2, TRIP6, TSEN15, TSHZ1, TSPAN33, TSPAN5, TSPAN6, TSPAN9, TTYH3, TYSND1, UGT1A6, UPK1B, UPK3BL1, USP28, UST, VEGFA, VILL, VIT, VTCN1, VWF, WFIKKN1, WLS, WNK2, WNT3A, WNT5B, XKRX, ZNF385A, ZNF395, ZNF618, ZNF703, ZNF704
